Source: Rummagene, which extracts columns of genes from supplementary tables. Genes are given as human symbols even where the study used another organism, and not in the table's order.

Genes (6): AGL, CYP2E1, FASLG, PTPRD, VCAM1, VDR
Column: 1471-2156-13-41.nxml--Gene
Caption: biological candidates, as it is mentioned in the previous paragraphs, are contained in the PorcineSNP**6**  Results of the association analyses of the SNPs that are contained in the PorcineSNP60 BeadChip and mapped within candidate genes underlying the QTL effects in SSC1, 4, 5, 9 and 14QTL in SSC1 for SW (Whole population)PTPRDQTL in SSC4 for BFT75 (BC1 generation)AGLVCAM1QTL in SSC5 for BFTS (F3 + BC2 generations)VDRQTL in SSC9 for SW (F3 + BC2 generations)FASLQTL in SSC14 for BFT75 (BC1)CYP2E1

Paper: PMC3432624
